Paper: PMC7073026
Source: Rummagene, which extracts columns of genes from supplementary tables. Genes are given as human symbols even where the study used another organism, and not in the table's order.

Column: ijms-21-01442.nxml--Name
Caption: a THUNDERBIRD SYBR qPCR Mix (Toyobo Life Science). The primer pair is described in **Table 1**  Primer pairs for PCRCLDN1ReverseCLDN2CLDN4CLDN7OccludinZO-1-ActinCLDN7 promoter
Genes (5): CLDN1 CLDN2 CLDN4 CLDN7 TJP1
